Paper: PMC12892174
Source: Rummagene, which extracts columns of genes from supplementary tables. Genes are given as human symbols even where the study used another organism, and not in the table's order.

Column: IJD-65-464.nxml-TABLE_1-Endocrine_tumor_syndrome
Genes (4): LYPD1, MEN1, PRKAR1A, RET
